Paper: PMC10328375
Gene lists read by software from the paper's tables and supplementary files (Rummagene). Names were converted to human gene symbols, whatever the organism studied; row order is not kept.

Column: pone.0279353.s001.xlsx-raw_data_for_Fig_5-Unnamed_88; pone.0279353.s001.xlsx-raw_data_for_Fig_6-Unnamed_54; pone.0279353.s001.xlsx-raw_data_for_Fig_6-2-Unnamed_57; pone.0279353.s001.xlsx-raw_data_for_Fig_6-2-Unnamed_88
Caption: Data for Figs 4–6.(XLSX)  Click here for additional data file
Genes (6): F3, F5, F7, ATP5PF, F2, F8
